Gene lists read by software from the paper's tables and supplementary files (Rummagene). Names were converted to human gene symbols, whatever the organism studied; row order is not kept.

Genes (8): CD40, CD80, CD86, IL17A, IL4, TLR2, TLR9, TNFSF13B
Column: 253_2018_Article_9205.nxml--Gene
Caption: used to quantify the messenger RNA (mRNA) of CD80, CD86, CD40, TLR-2, TLR-9, IL-4, IL-**1**  Details of the specific primer sequences used for qPCR experimentsCD80CD40IFN-γIL-17TGF-βTLR2TLR9IL-4APRILBAFFCD86β-actin

Paper: PMC7080080
